Paper: PMC13551511
Gene lists read by software from the paper's tables and supplementary files (Rummagene). Names were converted to human gene symbols, whatever the organism studied; row order is not kept.

Column: v1.xml-Table_1-Gene
Genes (5): SIRT1, TFAM, TFB1M, NRF1, TFB2M
